Gene lists read by software from the paper's tables and supplementary files (Rummagene). Names were converted to human gene symbols, whatever the organism studied; row order is not kept.

Genes (2012): AAGAB, AAK1, AAMP, ABCC5, ABCF1, ABHD11, ABHD12, ABI1, ACADVL, ACBD5, ACBD7, ACO2, ACOX1, ACSL3, ACTB, ACTG1, ACTN1, ACTN4, ACTR1B, ACTR3, ACTR3B, ACYP2, ADD1, ADGRV1, ADI1, ADIPOR2, ADISSP, ADORA2B, ADRM1, AEN, AFF1, AFF4, AGBL3, AHCY, AHCYL1, AHR, AHSA1, AIG1, AIMP2, AIRIM, AK1, AKAP9, AKIRIN2, AKR1A1, ALCAM, ALG10, ALG8, ALKBH5, AMDHD2, AMOTL2, AMPD2, ANAPC11, ANKHD1, ANKRD10, ANKRD12, ANKRD18A, ANKRD18B, ANKRD35, ANKRD36C, ANKRD39, ANKRD40, ANKRD46, ANKRD50, ANKRD52, ANKRD54, ANP32A, ANXA2, AP1G1, AP2A2, AP2S1, AP3B1, AP3B2, AP3D1, AP3S2, AP4E1, AP5M1, APBB3, APCDD1L, APOLD1, APPBP2, APRT, AQP3, ARF3, ARF6, ARFGAP2, ARFGEF1, ARFGEF2, ARFRP1, ARHGAP10, ARHGAP5, ARHGDIA, ARHGEF2, ARHGEF37, ARHGEF39, ARID2, ARID4B, ARID5B, ARIH1, ARIH2, ARL2, ARL4A, ARL4D, ARL5B, ARMC5, ARNT, ARPC2, ARPC5L, ARRDC1, ARRDC2, ARRDC3, ASF1B, ASH1L, ASPSCR1, ATAD2, ATAD3A, ATF7IP, ATG101, ATG13, ATG16L1, ATG16L2, ATG2A, ATMIN, ATN1, ATOSA, ATP1B1, ATP2B1, ATP2C1, ATP5F1C, ATP5F1D, ATP5F1E, ATP5ME, ATP5MJ, ATP6V0E1, ATP6V1G1, ATP9A, ATXN1, ATXN1L, ATXN2, ATXN7, AURKA, AURKAIP1, AZIN1, B3GNT2, B3GNT9, B4GALT1, BABAM2, BAHCC1, BAMBI, BANF1, BANP, BAX, BAZ1A, BAZ2B, BBOF1, BBS4, BCAM, BCAR1, BCAR3, BCAS1, BCAS2, BCAS3, BCAS4, BCAT2, BCL10, BCL2L1, BCL2L13, BCL6, BCL9L, BCLAF1, BCOR, BCR, BDKRB2, BET1L, BFSP1, BHLHE40, BHLHE41, BICRA, BICRAL, BLOC1S4, BLTP3A, BNIP1, BNIPL, BOD1, BOLA1, BORCS5, BRAT1, BRD1, BRD2, BRIP1, BRPF1, BRSK1, BRWD1, BTG1, BYSL, BZW1, C16orf46, C21orf58, C2CD5, C8orf76, CA4, CABLES1, CALM2, CALM3, CAMK2D, CAMK2N1, CAMSAP3, CANX, CAP1, CAPN1, CAPN15, CAPNS1, CAPS, CARS1, CASP2, CBX3, CBX4, CBX5, CCDC107, CCDC137, CCDC183, CCDC47, CCDC6, CCDC90B, CCDC97, CCM2, CCN1, CCNC, CCND1, CCND3, CCNG1, CCNI, CCNL1, CCNYL1, CD151, CD164, CD2AP, CD320, CD9, CDC23, CDC25B, CDC42BPA, CDC42BPG, CDC5L, CDC73, CDCA4, CDCA5, CDH1, CDK10, CDK13, CDK16, CDK17, CDK6, CDK9, CDKN1A, CDKN1B, CDKN2B, CDKN2D, CDT1, CDYL, CEBPB, CELSR1, CELSR2, CENATAC, CENPO, CENPP, CEP120, CEP128, CEP70, CEP76, CEP83, CFAP298, CFAP418, CFLAR, CGN, CGREF1, CHCHD4, CHD1, CHD2, CHD6, CHFR, CHM, CHMP1A, CHMP1B, CHMP3, CHMP4C, CHMP5, CHRAC1, CIB3, CIC, CIRBP, CITED2, CKAP2, CKS2, CLBA1, CLCN3, CLDN3, CLDN4, CLDN7, CLDN9, CLIC1, CLIP1, CLK1, CLK2, CLK4, CLMN, CLN6, CLPX, CLSTN3, CLTB, CLTC, CMBL, CMC2, CNOT2, CNOT8, COBLL1, COG3, COG7, COL18A1, COMMD3, COPE, COPG1, COPS3, COPS8, COPZ1, COQ10A, COQ4, COQ5, COQ6, COQ7, COX19, COX4I1, COX5B, CPEB2, CRABP2, CRAT, CREB3L2, CREM, CRIP2, CRKL, CRTC2, CRY1, CRYL1, CSDE1, CSNK1A1, CSNK1D, CSNK1G1, CSNK1G3, CSRNP1, CSRNP2, CSRP1, CSTF3, CTBP2, CTCF, CTDSP1, CTDSP2, CTNND1, CTPS2, CTSD, CTTNBP2NL, CUEDC1, CUL3, CUX1, CXCL16, CXCR4, CXXC5, CYB561, CYC1, CYFIP1, CYP20A1, CYP4F11, CYSRT1, D2HGDH, DAAM1, DAP3, DARS1, DAZAP1, DAZAP2, DBNDD1, DBNL, DCAF4, DCLRE1B, DCLRE1C, DCTN3, DCTPP1, DDA1, DDR1, DDRGK1, DDX17, DDX31, DDX39A, DDX39B, DDX3X, DDX5, DDX56, DDX6, DEAF1, DEF6, DEF8, DEGS1, DENND2C, DENND4A, DENND4C, DENND6B, DERL1, DGAT1, DGKH, DGUOK, DHRS1, DHRS12, DHRS13, DHRS7B, DHX30, DHX40, DHX8, DIDO1, DIP2B, DKK1, DLGAP4, DMC1, DMTF1, DNAAF2, DNAJA3, DNAJB2, DNAJC1, DNAJC10, DNAJC12, DNAJC5, DNTTIP2, DOCK8, DOHH, DOP1A, DPAGT1, DPF2, DPH3, DPM3, DRC8, DRC9, DRG1, DSC2, DSCAM, DSE, DSP, DSTN, DSTYK, DTWD1, DUSP1, DUSP10, DUSP16, DUSP4, DUSP8, DVL2, DXO, DYNC1LI2, DYNC2I2, DYNLL1, DYNLRB1, DYRK1A, DYRK3, E2F3, ECD, EDEM1, EDN1, EED, EEF1A1, EEF1A2, EEF1D, EEF2K, EEIG1, EFHC1, EFNA5, EGR1, EGR3, EHD1, EHD4, EIF1, EIF2AK1, EIF2AK3, EIF2B5, EIF2S2, EIF2S3, EIF3J, EIF4A2, EIF4ENIF1, EIF4G1, EIF4H, EIF5A, ELF3, ELFN1, ELK4, ELL, ELOB, ELP2, ELP6, EMC7, EMP2, EMSY, ENDOV, ENO1, ENOPH1, ENSA, ENTPD2, ENTPD5, ENTPD6, ENTREP3, EP300, EPAS1, EPC1, EPN3, EPPK1, EPS15L1, EPS8, ERAL1, ERBB2, ERBIN, ERCC1, ERF, ERGIC1, ERMARD, ERRFI1, ESYT1, ESYT2, ETF1, ETFA, ETFB, ETNK1, ETNK2, ETS2, ETV6, EVL, EXOSC4, EXOSC5, EXT1, EZR, F8, FAABTP, FAAP100, FADS2, FAF2, FAM120A, FAM13B, FAM177A1, FAM222B, FAM234A, FAM32A, FAM76A, FAM91A1, FANCG, FARSB, FASTKD4, FAT1, FAXDC2, FBF1, FBXL19, FBXO11, FBXO33, FBXO46, FBXO7, FBXW11, FBXW5, FBXW7, FBXW9, FCHO2, FCMR, FDPS, FEM1A, FEM1B, FITM2, FKBP9, FLOT1, FLOT2, FLVCR2, FMNL1, FMNL3, FN3KRP, FNDC3A, FOS, FOSB, FOSL2, FOXA1, FOXJ3, FOXK1, FOXK2, FOXO3, FOXP1, FRAT1, FRMD3, FRMD6, FRMD8, FRS2, FTH1, FTL, FUBP3, FUNDC2, FUS, FUT8, FZD7, FZR1, GABPB1, GABPB2, GADD45B, GADD45G, GALNT16, GAPDH, GARS1, GART, GATA3, GATAD1, GATAD2A, GATAD2B, GBA2, GBF1, GCC2, GCHFR, GCN1, GDF15, GDI2, GDPD3, GDPGP1, GET1, GFOD2, GFUS, GGCT, GGCX, GLB1L, GLCCI1, GLI4, GLRA3, GLUL, GLYCTK, GNAI3, GNAS, GNB2, GNL1, GOLGA1, GOLGA2, GOLGB1, GOLPH3, GOLT1A, GPAA1, GPATCH2, GPATCH4, GPATCH8, GPBP1, GPBP1L1, GPD2, GPR160, GPR37L1, GPRC5A, GPRC5C, GPX4, GREB1, GRHL1, GRHL2, GRHL3, GRK2, GSAP, GSE1, GSK3B, GSPT1, GTF2A1, GTF3C4, GTPBP1, GTPBP4, GULP1, GUSB, H1-2, H1-3, H2AC25, H2AC6, H2AZ2, H2BC12, H2BC15, H2BC5, H2BC8, H3-3B, H4C11, HADHA, HAPSTR1, HARS2, HAX1, HCFC1, HDAC7, HDGF, HDHD5, HDLBP, HEATR6, HECTD1, HELZ2, HERC4, HERPUD1, HES1, HEXA, HEXB, HEXIM2, HEY1, HIF1A, HIGD1A, HINFP, HINT1, HIPK1, HIPK3, HIVEP1, HIVEP2, HLA-E, HMGB1, HMGN1, HMGN4, HMGXB3, HNRNPA0, HNRNPA2B1, HNRNPA3, HNRNPAB, HNRNPC, HNRNPD, HNRNPF, HNRNPH3, HNRNPK, HNRNPL, HNRNPLL, HNRNPR, HNRNPU, HNRNPUL1, HOMEZ, HOOK2, HOXA13, HOXA5, HOXC13, HPS5, HROB, HSCB, HSF1, HSP90AA1, HSP90AB1, HSPA1B, HSPA4, HSPB1, HSPH1, HYAL2, ICA1, ID1, IDH2, IDI1, IER5, IER5L, IFI6, IFITM10, IFITM2, IFITM3, IFRD1, IFT80, IFT88, IGF1R, IK, IKBKB, IKZF2, IKZF5, IL17RA, ILF2, ILF3, IMP3, INAFM1, ING1, INHBA, INHBB, INO80, INPP4B, INTS1, INTS11, IPPK, IRF2BP2, IRF2BPL, IRS1, IRX5, ISG15, ISG20, IST1, ITCH, ITGA3, ITGB1, ITGB6, ITPKC, ITPR1, ITPRID2, IVNS1ABP, JADE2, JAG1, JAGN1, JARID2, JMJD1C, JPT1, JUN, JUNB, JUND, JUP, KANSL3, KARS1, KAT5, KAT6A, KAT8, KATNIP, KAZALD1, KBTBD7, KCNAB2, KCNH3, KCNN4, KCTD15, KCTD20, KDELR2, KDM2A, KDM2B, KDM5B, KDM5C, KHDC4, KHK, KIAA1671, KICS2, KIF18A, KIF1B, KIF20A, KIF27, KIF2A, KIF2C, KIF5B, KIF9, KIN, KLF10, KLF3, KLF4, KLF6, KLF7, KLF9, KLHDC2, KLHDC4, KLHL23, KLHL28, KLHL42, KMT2C, KMT2D, KMT2E, KMT5C, KPNA4, KPNA6, KRABD5, KREMEN1, KRT13, KRT18, KRT19, KRT32, KRT7, KRT8, KRT80, KRT86, KTN1, LAMA5, LAMTOR4, LAMTOR5, LARP4B, LASP1, LCA5L, LDHA, LDLR, LETMD1, LGALS3, LGALS8, LGMN, LIMK2, LIN54, LINS1, LIPT2, LITAF, LMCD1, LMNB1, LNX1, LONP1, LONP2, LPP, LRATD2, LRCH1, LRP10, LRRC41, LRRC45, LRRC46, LRRC59, LRRFIP1, LSG1, LSM12, LSM14B, LSM4, LSR, LTBP3, LTBR, LTO1, LUC7L, LURAP1L, LXN, LY6G5C, LYRM1, LYSET, LZTR1, LZTS3, MAD2L1BP, MAEA, MAFK, MAGT1, MAML3, MAN2A1, MAN2C1, MANBA, MAP3K1, MAP3K9, MAP7, MAPK11, MAPK3, MAPK8IP3, MAPKAPK2, MAPRE1, MARCHF10, MARCHF6, MARCHF7, MARK2, MARK3, MARK4, MARVELD2, MAST2, MASTL, MAT2A, MAVS, MBD6, MBLAC1, MCCC2, MCF2L, MCL1, MCM3AP, MCRIP1, MCUR1, MDC1, MDH1, MDM2, MDM4, MED11, MED13, MED13L, MED18, MED26, MED9, MEF2D, MEIS1, MEIS2, MESP2, METRN, METTL1, METTL21A, METTL25B, METTL27, MFAP3L, MFSD11, MFSD2A, MGAT1, MGAT4A, MGME1, MGRN1, MICA, MICALL2, MICU2, MID1IP1, MIDEAS, MIDN, MIEF2, MIER2, MIGA2, MINDY1, MIOS, MIPOL1, MISP, MISP3, MKLN1, MLPH, MLXIP, MLXIPL, MMAA, MMADHC, MNT, MORC3, MORF4L1, MORF4L2, MOSPD3, MPC2, MPHOSPH8, MR1, MREG, MRFAP1, MRGBP, MRI1, MROH1, MRPL28, MRPL33, MRPL34, MRPL49, MRPS10, MRPS11, MRPS18A, MRPS28, MRPS30, MRPS7, MRTFA, MSI2, MSL2, MSX2, MTERF1, MTHFS, MTIF3, MTLN, MTMR11, MTMR12, MTSS2, MUS81, MVD, MXD1, MYADM, MYC, MYEOV, MYH9, MYL12A, MYL12B, MYL5, MYL6, MYNN, MYO10, MYO1C, MYO6, MYOF, MYORG, N4BP2, N4BP3, NAA10, NAA35, NABP1, NABP2, NACA2, NADK, NAMPT, NANP, NAXD, NBL1, NBPF1, NCBP2, NCOA3, NDC80, NDUFA11, NDUFA8, NDUFB10, NDUFB4, NDUFV3, NEBL, NECTIN2, NECTIN4, NEDD9, NEK1, NEK8, NELFCD, NET1, NEU1, NFAT5, NFATC2IP, NFE2L2, NFKB2, NFKBIA, NFKBIZ, NFX1, NHERF1, NHP2, NHSL3, NIBAN2, NIPBL, NKAPD1, NKIRAS2, NLN, NMB, NMD3, NME2, NOCT, NOL11, NOL3, NOL6, NOL9, NOP14, NOP58, NOTCH1, NPDC1, NPEPPS, NPHP1, NPLOC4, NQO1, NR1H2, NR1H3, NR2F2, NR4A1, NR4A2, NR4A3, NRAS, NRIP1, NRP1, NSMCE2, NSMCE4A, NSRP1, NSUN4, NT5C2, NT5C3A, NT5M, NTMT1, NUBP1, NUCKS1, NUDT17, NUDT8, NUFIP2, NUMA1, NUP153, NUP54, NVL, NXPH3, NXT2, OAS1, OAZ1, OCLN, OGDH, OPLAH, OPN3, ORAI3, ORC1, ORC5, OSBPL11, OSBPL2, OSER1, OSGEP, OSR2, OTUD7B, OXR1, P4HB, PAAF1, PABPC1, PAFAH1B2, PAFAH1B3, PAK4, PALM, PAPOLA, PAQR4, PARD6A, PARD6B, PATZ1, PAWR, PAX9, PCBP1, PCDHA11, PCDHA12, PCF11, PCIF1, PCMTD1, PCYOX1L, PDAP1, PDCD4, PDCL, PDE4DIP, PDE8A, PDK2, PDLIM5, PEX26, PEX3, PFAS, PFDN1, PFDN4, PFKFB3, PFKP, PFN2, PGAM5, PGBD1, PHACTR4, PHB2, PHF1, PHF12, PHF13, PHF2, PHF23, PHF5A, PHGDH, PHIP, PHKG2, PHLDA1, PHLDA2, PHLDA3, PHOSPHO2, PHTF1, PI4KB, PIDD1, PIGP, PIGT, PIGV, PIH1D1, PIK3C2B, PIK3CA, PIK3R1, PIK3R3, PIM1, PIM3, PIP4P1, PIP5K1A, PIP5KL1, PISD, PITPNC1, PKM, PKMYT1, PKNOX1, PKP4, PLEKHF2, PLGRKT, PLK2, PLOD3, PLPP5, PLXNB2, PMEPA1, PNN, PNPLA2, PNRC1, PODNL1, POGZ, POLA2, POLD1, POLE2, POLE3, POLR1G, POLR2E, POLR2H, POLR2L, POLR3E, POLR3H, POLR3K, POP7, PPCDC, PPDPF, PPIA, PPIL2, PPL, PPM1A, PPM1D, PPM1E, PPM1H, PPM1L, PPP1CB, PPP1R12A, PPP1R12C, PPP1R13L, PPP1R15A, PPP1R15B, PPP1R3E, PPP2CA, PPP2R3C, PPP2R5C, PPP2R5E, PPP3CA, PPP4C, PPP4R3A, PPP6R1, PRCP, PRDM10, PRDM15, PRDM4, PRDX1, PRDX2, PRDX5, PRELID3B, PREX1, PRICKLE2, PRKAB2, PRKACA, PRKAR1A, PRKCD, PRKCH, PRMT1, PRMT2, PRMT2IP, PRMT7, PRMT9, PRPF38B, PRPF4, PRPF6, PRR11, PRR12, PRR15, PRR3, PRRG2, PRSS23, PRSS8, PRUNE1, PSEN1, PSKH1, PSMA5, PSMA6, PSMB1, PSMB4, PSMC3, PSMD12, PSMD6, PSMD7, PSMD9, PSMG1, PTBP1, PTBP3, PTGR2, PTK6, PTMA, PTPA, PTPN1, PTPN12, PTPN6, PTPN9, PTPRE, PTPRK, PTRH2, PUF60, PURB, PWP1, PXDN, PXN, PYCR3, R3HDM4, RAB10, RAB11A, RAB11FIP1, RAB17, RAB18, RAB20, RAB21, RAB22A, RAB30, RAB5A, RAB5C, RAB7A, RABEP2, RABGEF1, RABL3, RAC1, RAD1, RAD23A, RAD23B, RAD51, RAD51C, RAD9A, RAF1, RAI1, RALA, RALGAPA1, RALGAPB, RALGDS, RAMAC, RAP2B, RAP2C, RAPGEF2, RARA, RASD1, RASEF, RB1CC1, RBBP8, RBCK1, RBFOX2, RBM12B, RBM15, RBM18, RBM25, RBM39, RBM43, RBM47, RBPJ, RBX1, RCC1, RCOR1, RCOR2, RDX, RECQL5, REEP3, REL, RELCH, REPS1, RFK, RFX5, RGL2, RHEBL1, RHOB, RHOC, RHOD, RICTOR, RIF1, RIOK3, RIPK4, RLF, RMND5B, RNASEH1, RND1, RND3, RNF103, RNF114, RNF121, RNF138, RNF139, RNF167, RNF170, RNF19A, RNF20, RNF213, RNF223, RNF4, RNF41, RNF43, RNF44, RNF6, RNFT1, RO60, ROMO1, RPA3, RPF2, RPL10A, RPL21, RPL26L1, RPL27A, RPL30, RPL7L1, RPLP0, RPN1, RPN2, RPP25L, RPP38, RPS14, RPS15, RPS2, RPS25, RPS27, RPS6KA3, RPS6KA5, RPS6KB2, RRAS, RRP12, RRP7A, RSBN1, RSPH1, RTF1, RTN4, RUNX1, RUSF1, RWDD2B, RXRA, RYBP, S100A10, S100A16, SACK1B, SACK1H, SBNO1, SBNO2, SCAF1, SCAF4, SCAMP1, SCAND1, SCFD1, SCNN1A, SCOC, SCRIB, SCRN2, SCYL1, SDCBP2, SEC11A, SEC14L1, SEC16A, SEC24A, SEC31A, SEC61B, SEC61G, SECISBP2, SEH1L, SELENBP1, SEMA3C, SEMA4A, SEMA4B, SEMA4C, SEPHS2, SEPTIN9, SERHL2, SERINC5, SERP1, SERTAD2, SESN2, SETD1A, SETD5, SETD7, SETD9, SEZ6L2, SF3B4, SFI1, SFPQ, SFSWAP, SGMS1, SH2B1, SH2D3A, SH3BP4, SH3BP5, SH3BP5L, SH3GL1, SH3GLB2, SHARPIN, SHB, SHC1, SHMT1, SHTN1, SIN3A, SIRT2, SIRT3, SIRT6, SIVA1, SIX4, SKIC2, SKIL, SKP1, SLBP, SLC10A7, SLC12A2, SLC12A9, SLC16A6, SLC19A2, SLC1A5, SLC20A1, SLC24A1, SLC25A10, SLC25A24, SLC25A25, SLC25A30, SLC25A39, SLC25A44, SLC25A45, SLC27A2, SLC27A3, SLC27A5, SLC29A2, SLC2A4RG, SLC2A8, SLC35B1, SLC35D4, SLC35E1, SLC35E2B, SLC35E3, SLC35F5, SLC37A1, SLC38A10, SLC38A2, SLC39A10, SLC39A7, SLC39A9, SLC3A2, SLC44A2, SLC45A3, SLC46A1, SLC5A6, SLC75A1, SLC7A5, SLC7A6, SLC7A6OS, SLK, SMAD2, SMAD3, SMARCA4, SMARCB1, SMARCC1, SMARCC2, SMC3, SMC5, SMCHD1, SMCR8, SMG7, SMG8, SMG9, SMIM14, SMIM15, SMNDC1, SMTN, SMUG1, SMURF1, SNAPC4, SNAPC5, SNAPIN, SNIP1, SNRPA, SNRPA1, SNRPC, SNRPE, SNRPG, SNX10, SNX11, SNX16, SNX29, SNX5, SOAT1, SOX13, SP3, SPAG7, SPAG9, SPATA13, SPATA17, SPATA2, SPATA2L, SPATS2, SPATS2L, SPG7, SPINT1, SPINT2, SPMAP2, SPPL2A, SPRED2, SPRYD3, SPRYD4, SPTSSB, SQLE, SQSTM1, SREBF1, SREBF2, SREK1, SRGAP1, SRGAP3, SRP54, SRP72, SRRM1, SRSF1, SRSF3, SRSF4, SRSF5, SRSF6, SRSF7, SSBP3, SSNA1, SSR3, SSU72, ST3GAL1, ST6GALNAC4, ST7L, STAG1, STAG2, STAM2, STAMBP, STAT1, STAT2, STAT3, STC2, STIL, STK16, STK17B, STK35, STK38, STK40, STON2, STUB1, STX10, STX16, STX1A, STX3, STX5, STXBP3, STYXL1, SUCLA2, SUCO, SULF2, SUN1, SUPT16H, SVIL, SYAP1, SYNCRIP, SYS1, SYT10, SYT12, SYVN1, SZRD1, TAB2, TACSTD2, TAF11, TAF3, TAF4, TALDO1, TAP1, TAPBP, TARBP1, TBC1D10A, TBC1D13, TBC1D16, TBC1D2, TBC1D22A, TBC1D23, TBC1D9, TBCK, TBL1XR1, TBL2, TBX2, TC2N, TCAF1, TCF25, TEF, TEKT5, TEP1, TET2, TET3, TEX2, TFAP2C, TFF1, TFF3, TFRC, TGFB2, TGFBI, TGIF1, THAP1, THAP11, THAP12, THBS1, THUMPD3, TIGD3, TIMELESS, TIMP2, TINF2, TIPARP, TJP1, TLCD1, TLE1, TLE3, TLK1, TLK2, TLNRD1, TM2D3, TM9SF2, TM9SF4, TMBIM1, TMBIM6, TMC7, TMED10, TMED2, TMED4, TMEM107, TMEM117, TMEM120B, TMEM121, TMEM140, TMEM141, TMEM154, TMEM160, TMEM165, TMEM183A, TMEM192, TMEM219, TMEM250, TMEM50B, TMEM65, TMEM9, TMPO, TMSB10, TMSB4X, TMTC2, TMUB2, TMX1, TMX4, TNFAIP1, TNFRSF12A, TNFRSF1A, TNFRSF21, TNKS2, TNRC18, TOB1, TOB2, TOM1L2, TOMM5, TONSL, TOP1, TOPORS, TOR1AIP1, TOR1B, TOR2A, TP53INP2, TPBG, TPD52, TPD52L1, TPD52L2, TPM4, TRADD, TRAF4, TRAK1, TRAPPC5, TRAPPC6A, TRAPPC6B, TRAPPC9, TRIAP1, TRIB1, TRIB3, TRIM11, TRIM14, TRIM16, TRIM26, TRIM33, TRIM37, TRIM39, TRIM56, TRIM66, TRIO, TRIP10, TRIR, TRMT1, TRMT10A, TRMT112, TRMT5, TRPM7, TRPS1, TRUB2, TSC22D1, TSC22D2, TSG101, TSPYL4, TTC19, TTC6, TTC7A, TTI1, TTLL5, TTPAL, TUBA1C, TUBD1, TUBGCP2, TUFT1, TUG1, TUSC2, TUT7, TWF1, TXN2, TXNRD1, U2AF2, UACA, UBA1, UBA6, UBAC2, UBALD2, UBB, UBC, UBE2D2, UBE2D3, UBE2I, UBE2L3, UBE2R2, UBE2V1, UBE2Z, UBE4B, UBL3, UBN1, UBOX5, UBQLN1, UBR4, UBTF, UFC1, UFSP1, UGCG, UGDH, UNKL, UPP1, UQCC4, URB1, URM1, USF1, USF3, USP12, USP16, USP2, USP3, USP32, USP34, USP38, USP42, USP43, USP53, USP6NL, USP8, USP9X, USPL1, VAPA, VAPB, VASP, VCP, VCPKMT, VDAC1, VDAC2, VEGFA, VEZF1, VGLL4, VMP1, VPS28, VPS33B, VPS37C, VPS39, VPS51, VPS52, VTI1B, WAC, WBP4, WDR26, WDR4, WDR55, WDR73, WDR74, WEE1, WIPI1, WIPI2, WSB1, WWTR1, XAB2, XBP1, XIAP, XRCC2, XTBD1, YDJC, YIF1B, YIPF6, YPEL2, YRDC, YTHDF3, YWHAE, YWHAG, YWHAZ, YY1, ZBED4, ZBED5, ZBTB10, ZBTB37, ZBTB4, ZBTB41, ZBTB43, ZBTB45, ZBTB5, ZBTB6, ZBTB7A, ZC3H10, ZC3H12A, ZC3H3, ZC3H4, ZC3HAV1, ZCWPW1, ZER1, ZFAND2A, ZFAND5, ZFAND6, ZFC3H1, ZFP36, ZFP36L1, ZFP36L2, ZFR, ZFYVE19, ZHX1, ZHX2, ZKSCAN1, ZKSCAN2, ZMIZ2, ZMYM4, ZMYM5, ZMYND8, ZNF140, ZNF165, ZNF174, ZNF184, ZNF195, ZNF2, ZNF217, ZNF219, ZNF24, ZNF250, ZNF254, ZNF26, ZNF263, ZNF3, ZNF32, ZNF362, ZNF367, ZNF397, ZNF408, ZNF48, ZNF487, ZNF488, ZNF514, ZNF552, ZNF558, ZNF561, ZNF572, ZNF581, ZNF592, ZNF598, ZNF605, ZNF609, ZNF623, ZNF641, ZNF669, ZNF678, ZNF687, ZNF703, ZNF706, ZNF707, ZNF713, ZNF768, ZNF778, ZNF787, ZNF821, ZNRD2, ZNRF1, ZNRF2, ZNRF3, ZSCAN16, ZSCAN26, ZSCAN31, ZSWIM6, ZWILCH, ZYX
Column: 41586_2026_10886_MOESM11_ESM.xlsx-ED_Fig_3f-Source_Data_ED_Fig_3f

Genes (126): ABHD11, AFF4, AP3S2, APPBP2, ARHGDIA, BAMBI, BCAS1, BCAS3, BCAS4, BDKRB2, BHLHE40, BICRA, BLOC1S4, CCND1, CD9, CDYL, CIC, CLDN4, CLTC, CRIP2, CRKL, CSNK1D, CSRP1, CUX1, DDA1, DENND6B, DOCK8, DUSP10, DUSP16, DUSP8, DYRK3, EPAS1, EXOSC4, FCMR, FOXK1, FRMD8, FUT8, GDPGP1, GOLGA2, GSE1, H2AC6, HOMEZ, HSF1, HSP90AB1, HSPB1, IER5L, IFITM3, ITGB1, ITPKC, KDELR2, KLHL28, KRT18, KRT19, LAMA5, LTBR, LXN, MAPK11, MAPK8IP3, MARCHF10, MARCHF6, MED9, MICALL2, MIDN, MR1, MTSS2, MXD1, MYEOV, MYH9, MYORG, N4BP3, NFX1, NHSL3, NQO1, OTUD7B, P4HB, PCDHA12, PHLDA3, PLGRKT, PLOD3, PLXNB2, PPP1R15B, PSMD6, PTRH2, PXN, R3HDM4, RAB17, RAB22A, RAI1, RBCK1, RGL2, RHOC, RIOK3, RIPK4, RMND5B, RND1, RRAS, S100A10, SCNN1A, SEMA4B, SH2D3A, SH3GL1, SHB, SLC16A6, SLC35E1, SMARCA4, SMUG1, SPATA13, SREBF1, SULF2, TACSTD2, TCF25, TFAP2C, TFF1, TLCD1, TOB1, TP53INP2, TRAF4, TRIP10, TSC22D2, TUFT1, VMP1, VPS28, XBP1, YPEL2, ZNF217, ZYX
Column: 41586_2026_10886_MOESM12_ESM.xlsx-ED_Fig_4a-Source_Data_ED_Fig_4a

Genes (17): BHLHE40, CCND1, FCMR, GREB1, IGF1R, KLF10, KRT18, KRT19, MYC, RAB17, RARA, SCNN1A, TFAP2C, TFF1, TFF3, TOB1, XBP1
Column: 41586_2026_10886_MOESM12_ESM.xlsx-ED_Fig_4b-Source_Data_ED_Fig_4b

Paper: PMC13558077 (part 3 of 3)
